Paper: PMC10884880
Gene lists read by software from the paper's tables and supplementary files (Rummagene). Names were converted to human gene symbols, whatever the organism studied; row order is not kept.

Column: jamanetwopen-e240146.nxml-Table_3-Gene
Genes (9): CACNA1A, CHD2, COL1A1, KCNQ1, MVK, ODC1, PNPO, SETBP1, STXBP1

Column: jamanetwopen-e240146-s002.xlsx-eTable_2-GENE
Genes (86): ACTB, ADAMTSL2, AHCY, ALDH18A1, ALDH6A1, ALG3, ARHGAP29, ARID1A, ASH1L, ATAD3A, BBS2, CACNA1A, CASK, CC2D2A, CDH1, CHD2, CHD6, CHD7, COL11A2, COL17A1, COL1A1, COL4A5, COX6B1, CRLF1, CSNK2B, CTCF, DHCR7, DLD, DMD, DMPK, ELN, EVC2, FASTKD2, FCGR1A, FGFR1, GBE1, GLDC, GLI2, GLI3, GLIS3, GLUD1, GRIN1, HNF4A, HRAS, HSPG2, IFT74, INTU, JAM3, KAT6B, KCNJ11, KCNK9, KCNQ1, KCNQ2, KMT2D, LRP4, MED13, MID1, MVK, MYF6, MYH6, MYPN, ODC1, PHEX, PIEZO2, PLEKHG2, PNPO, POMT1, PPP3CA, RARB, RUNX2, RYR1, RYR3, SCN2A, SCN5A, SETBP1, SLC18A3, SLC27A4, SLC37A4, SLC6A9, STXBP1, TCOF1, TP63, TPI1, TPM2, TUBB2A, VWF
